Paper: PMC2914559
Gene lists read by software from the paper's tables and supplementary files (Rummagene). Names were converted to human gene symbols, whatever the organism studied; row order is not kept.

Column: v1.xml-Table_X-Gene
Genes (7): IFIH1, MTHFR, CTRC, ANGPTL4, NPC1L1, PCSK9, APC
